Paper: PMC9613690
Gene lists read by software from the paper's tables and supplementary files (Rummagene). Names were converted to human gene symbols, whatever the organism studied; row order is not kept.

Column: 41419_2022_5317_MOESM8_ESM.docx-0-Gene_symbol
Caption: To better understand the effect of exosomal piR-**1**  Supplementary Table
Genes (141): TPM1, PPP1R2, RAB3B, RBM15, MTX3, CNPY3, SNAI1, RAB27A, TWIST1, PRKAR2B, RPL18A, HLA-DRB1, COL6A1, RIN2, TSPAN7, TMEM158, EREG, RC3H2, GTPBP10, CTHRC1, AGFG2, WSCD1, TLCD1, FAAP20, TWIST2, RBM8A, RABL6, PABIR3, FSCN1, ASMTL, MINK1, PEAR1, ATOSA, PRXL2C, ECHDC1, RTN1, KANSL1, TRIM6, SIK3, CALM1, RBP1, PEX6, CYP24A1, HSP90B1, CDC42EP1, RPS6KA2, SOX7, EEF1D, GPRC5A, VIM, ITPKA, RBM24, SLC40A1, YWHAE, NT5E, FAM171B, ADAMTSL2, ECM1, AHNAK, ETV1, PRPF4, PALM2AKAP2, ZNF292, RPS24, FTO, TMEM141, SLC36A4, TM4SF5, HNRNPA3, SERPINB9, TPP1, TM2D1, FAM120AOS, SNAI2, BMP2, EIF3B, COL13A1, CD24, TSPAN5, PILRB, BEX5, RHOQ, HS3ST3B1, CD55, BIRC3, PTCD3, RELB, TUBGCP3, PAPSS2, PLOD1, ZCCHC14, NCOA2, CRIPT, TTYH2, VGF, KDM1B, BRD3, ATP2A2, SERINC2, DNMBP, FHL1, HIP1, NSUN4, ACTA2, TPSAB1, PPP1R9B, PTPRE, UPP1, AKAP12, LENG8, GALT, GRIN2D, TSHZ3, BTBD19, SRM, PLAUR, UGCG, CDC42EP3, SLC44A2, PLAAT1, AXL, ZEB1, SCLY, ESAM, IL32, CHGB, CTSS, CBX5, DCBLD2, PTPN13, SAC3D1, ACSL5, CENPL, TRIM14, DCLK1, CDH2, TMSB15B, TPM2, CLN5, ASB2, LPCAT1

Column: 41419_2022_5317_MOESM8_ESM.docx-0-Gene_symbol_1
Caption: To better understand the effect of exosomal piR-**1**  Supplementary Table
Genes (126): KCNJ5, CYP4V2, ARHGEF9, NPEPL1, BHLHE41, TNFRSF10D, INPP4B, NMNAT2, TRIM2, ADGRG2, GGACT, IGF1R, XPNPEP3, C6orf62, PAN3, ESRP1, DZIP3, JUN, EDN3, SNTB1, KBTBD7, METTL9, CMTM4, SLC9D1, MBNL1, ANK2, RNF217, HSPB8, CLU, ELMOD2, ADAMTS17, GYG2, RBM3, FNBP1L, ACSL6, RRP7A, SLC35B3, RNASE4, CFAP68, NAV1, SLFN5, SAMD4A, RAB40C, FAM117B, SYS1, H3-3A, LRP8, PHLDA1, USH1C, PSMB4, CDH1, PPFIBP1, SLC39A8, NEDD9, PDE6D, TFDP2, CXCL14, PCDH9, STRA6, VANGL1, MDM2, ZRANB1, VDR, TNFSF10, SLC16A10, DNM3, CLCN5, SH3RF3, TRIM73, LAMP3, ARRB1, ERVMER34-1, TNRC6B, RABGGTB, SYK, USF3, VCPIP1, PHF14, CDH11, CERS6, CRACD, FLRT3, CCNB1IP1, ATP2C1, CDK8, SLC25A12, SMYD3, RHOQ, MCTP1, DOCK9, JMJD1C, MAVS, RIMKLB, INSIG1, KLF11, IER2, PDP1, PSG1, KLHL24, MT-CO3, CLCN4, KDM7A, ETNK1, CTNNA1, ATF3, ALS2, KLF12, SLC12A2, TACSTD2, ITGA2, SUN1, HMGB1, TRIB2, S100A10, LIPG, GSTM4, CCDC3, PPM1L, MYSM1, CXXC5, ANKRA2, ERAP1, NUCKS1, MUC16, CIRBP, SRSF8

Column: 41419_2022_5317_MOESM8_ESM.docx-2-Gene_symbol
Caption: To better understand the effect of exosomal piR-**1**  Supplementary Table
Genes (14): IL6R, FTO, PTPRU, GAPDH, JAK1, SRC, CISH, IL6, PIAS3, JAK2, JAK3, REG1A, STAT3, ZEB1
